Paper: PMC9241446 (part 25 of 50)
Source: Rummagene, which extracts columns of genes from supplementary tables. Genes are given as human symbols even where the study used another organism, and not in the table's order.

Column: DataSheet_1.xlsx-Supplementary_file_1-Unnamed_63
Caption: R-packages limma (28) and clusterProfiler (29) respectively. The gene set libraries for GSEA ( **Supplementary File 1**)  Gene set library for GSEA  Click here for additional data file
Genes (769): RHOH, SGF29, STRN, CREB3, UQCRH, TNFRSF10A, EIF4EBP2, BIRC6, ANKRD1, GATA2, MGLL, ADRA2A, CDH24, RMND5A, DGKQ, LPAR1, MOV10, SUMO1, LAMTOR3, LYN, A1BG, CCL2, GATA1, PIK3CA, EPB41L4B, PIN1, UBE2J1, RAB3D, FAM111A, EGFL7, MAPK1, EZH2, ATP5IF1, GABRG2, TSPAN15, GRP, PPT1, WAC, FOXN4, CARTPT, THBS2, CDKN1C, F2R, MPHOSPH10, DHX58, RNF139, CARD8, VWA5A, ABR, CD36, CTDP1, IKBKG, YWHAZ, MGRN1, P2RX5, POLA2, WWC3, MRPL35, SLCO1C1, PSMB8, OR4L1, CCL28, ANXA1, ACACB, PRKACA, CCL13, NOTCH1, RRP15, SCARF1, VAMP4, CCDC88A, PLA2G3, STK24, TRAF6, TNFSF11, SMPD2, PDE1C, EP300, C1QBP, PIM1, GHRL, TSPAN5, ZAP70, SPI1, HSPB1, PDE4B, PLCG2, UFC1, VAMP2, MBD3, KIF26A, PDGFC, GABRA4, F11R, RAB39A, TBK1, BTRC, BRCA2, IL6R, SIRT1, TXNDC12, FGF2, NRP1, BTN3A1, TNFRSF8, GAB1, SUFU, KMT2A, FZD9, CFHR1, KLC2, PTPN11, TTR, CELA3B, CNTRL, PSMF1, MMP9, SESN1, NMUR1, PPP1R1C, CHST6, IL21, ANAPC15, PODXL, FGF16, SMARCE1, GDF2, RHOB, GNB3, HTT, P2RX3, MRPS11, HERPUD1, PIP5K1A, PAX2, CYP26A1, SSTR4, PLA2G7, FMNL2, EIF4G1, FN1, SLC26A3, NCF2, FLT4, SLA2, POLR2C, RTN4R, RAB3C, P4HA2, GAS6, KCNJ5, ARHGEF2, PLA2G4A, MED27, HIF1A, DTYMK, MCM2, SLC22A5, ETV5, PLCB3, IRS1, SNF8, AKR1C4, APBB2, TIMM9, BLM, PTGER4, SOX2, RAPGEF1, NOVA1, VEGFA, MET, PHB2, CERT1, EIF4A3, AARS2, VPS45, CRLF3, PDE2A, CAMK2D, HDAC1, ACVRL1, ACSM6, TCF4, GOLGA3, ATP13A2, SFN, HPN, PRKDC, PTPN12, NPLOC4, APOE, PCCB, PCBP1, FGF4, WDR24, VEGFD, CTLA4, IMPA1, DZIP1L, RORB, IPO7, FGFR4, ITPK1, PPP1R11, IGFBP2, SLC25A5, U2AF2, ITGB5, CENPS, RPL6, VAMP3, LRPAP1, HLA-DRB4, RHOD, PXN, SULT1B1, GAP43, TMEM161A, RPS25, NLRC5, GNG10, CTNNB1, PTK2B, LPIN2, FFAR4, HSP90AA1, HAUS2, RGS1, SLC25A4, PDGFA, MMP10, COX8A, FCGR1A, ATP8A2, FBXL3, NLRP2B, TNFRSF10B, ARL6, CD79B, CATIP, RTKN2, RNF168, TMEM203, LYZL1, MT2A, RPL7, TRPM6, TGFA, BLOC1S5, PARP1, RASA4, OPHN1, PHF2, CEP78, TFIP11, RPS27A, EIF4EBP1, PCDH11X, APOA2, RPS28, MAPT, PTK2, LPAR2, OR56A5, FZD8, CD19, NR1D2, CDH19, MCM9, BRMS1L, PPARG, MED30, ACTR1A, CUL1, GUCY2F, CDK6, BRCA1, SULT1A3, TWSG1, EIF3C, SOD2, PPP2CA, BGLAP, UBB, SEC62, UBA2, SGSM3, HYAL1, SLITRK1, LSM8, TNFRSF4, BCO1, ATP6V1B2, GRIN2B, NCBP2, PPP1R12A, BCAR1, OR4D11, COL4A1, ERMAP, PIGF, RYR2, ANK2, CAMK2B, DEDD2, ID3, BAG5, TIMM22, PCDHA8, DIRAS3, RXFP4, LMAN1, IDE, IPO5, ADGRG3, EIF2AK1, MBD3L1, PDK2, ASGR1, KL, MRPL43, FZD7, UBC, MT-CO1, RPS6KA2, ENSA, ARPC3, H2BC15, PRKACB, ARL2BP, POLR2B, TGFB1I1, ARHGEF1, EZR, BTG2, TAOK2, CMKLR1, ADAMTS13, HRAS, INS-IGF2, HADH, SESN3, CHMP3, TNNI1, TGFBR2, CST3, ETS1, EPS8, LARGE1, ERCC1, TCL1B, MYO19, TFDP1, EXOSC4, HYAL4, SLC22A4, DUSP22, SULF2, LGALS3, MPZL2, TNFSF10, MMP14, MUC20, CDCA5, PPP3R1, PSME1, ITGB3, MMP12, ABL1, MYBBP1A, HAP1, STOML2, CCR1, NDUFA7, TAOK3, HTR7, MAGOHB, TLR2, CYP3A4, NLRP10, H3C1, IMPACT, STK26, HMOX2, HCN1, EDC4, PSMA2, ARHGAP4, OR56A1, SAMHD1, GSTM4, GNG11, NUP133, DAB2IP, ALDH2, CCNG1, LSM7, CCDC88C, TLR1, ARHGAP8, CPD, MRGPRX2, LCE2B, MIEN1, TGM1, FGF5, NPAP1, SERPING1, STMN2, SGK1, GPAT3, BHLHE40, IL1B, PSMB5, MRS2, TNFRSF11A, CTSV, PDGFB, USP18, EDNRB, GLRA1, CREB5, NEDD4L, ERG, ZNF256, AURKAIP1, H3-3A, ATG7, TMEM150A, GPHA2, CYC1, EIF2AK2, RPL30, TLR8, ADH1A, APOC3, GALNT2, RBM20, INSIG1, OCIAD1, LGMN, NPPC, LATS1, SRC, GABBR1, CASP10, LGALS9, NCF4, PLA2G2D, CCNB1, SLC2A2, ZNF250, ARSB, ZC3H14, SIRT2, CDK1, IFNG, IGFBP5, GNL3, TAF1, PTGER1, MSN, UBA52, CLN8, MUC12, PARM1, PDE4D, TRIM32, CRB2, C3, FPR2, SPRN, ITGAM, CD1D, HCLS1, SKP2, MTCH1, TBL3, HSPA5, MCRS1, PSME4, BCL10, RPL3, GRB2, C1QA, XBP1, CYP19A1, MAGEC2, RBPJ, PSME3, SOX4, EPHB2, PAPOLA, CREB1, SCP2, SLC25A13, NUP62, MYLK4, KCNS3, ENO2, HSPD1, CYLD, RNPS1, AGXT, ARF6, INPP5K, GATA3, STAT2, SUMF1, APAF1, HEATR5B, ABCC5, ATP6V1F, PPARD, SMPD4, CAMSAP2, DDX19B, STMN3, RAB5A, LPL, SEMA6C, CST8, PPP1R9B, PPP2R5B, GADD45G, POLD2, TFRC, USP13, WDR1, SIX4, RND3, WDR33, PDCD6IP, PLAGL1, JUN, ZNF385B, CARD18, PIGB, FIGNL1, PRKAG3, DUSP9, AAAS, CCDC71L, BIRC5, KCNJ3, ABL2, LCK, MAPK8, FHL2, IL11, SRM, PLA2G1B, PBRM1, DHX16, LRRK2, RECQL5, XPA, NFKBIA, BBS2, ISG20, CHD9, ESR1, CRIPTO, SMAD4, FGFR3, VAV3, RPS27, OASL, COPS7B, C5AR1, DOCK7, BIRC3, COX7A2, INSM1, CD8A, VCP, GFAP, FOSL1, ACVR2A, MACROH2A2, NCK1, PAX4, RET, GRB7, CUL3, ADAM15, EDA2R, NCOA3, NCK2, KRAS, CABP4, DHCR24, PLAT, LCE1E, IL12B, ARTN, CHMP2B, EIF5A, CCNE2, ATG2B, PDE12, NGLY1, IRS4, MIA2, RAB7A, TNFRSF6B, ALKBH5, CTBP2, NOTCH4, PKHD1, OGG1, KHDRBS2, ACLY, PPP3R2, MALT1, MAPK3, MYC, IGF2, LEPR, STAB1, PSCA, SPRED1, SOX17, KLF4, CEP57, COG2, POLR2E, TLR6, ARAP3, ZNF136, CCL5, CLN6, ARPC2, COMMD6, CERS3, INS, SMPD1, FGFR1, NCOA6, ZNF16, H2BC26, RPLP0, NFKB1, BANK1, AKR1B1, MEN1, RGCC, CYB5R1, CCL8, RPL34, KCNK1, CLSTN2, RASSF2, FES, BNIP3, LFNG, BCL2, ADCYAP1R1, PIK3R1, DYNC1H1, ANAPC16, GGTA1, HTR2B, RPL4, SPTBN4, RAC1, NLK, ALDH3B1, SOX7, CUTC, GRM4, POFUT3, OR2Y1, MLST8, CHKA, CAMK1G, RHAG, SLC27A5, DYRK1A, PRKCQ, RPS24, NDUFC2, TLR4, MMP3, CRYBA4, TCN1, TMEM97, ALDOB, THOC7, CCL20, MMP24, SPHK1, LDHA, ANAPC11, MAP2K1, APC2, NFATC1, SETD2, WNT16, INHBC, TREX1, ADGRF5, IGF1R, PROM2, GUCY1B1, HMHB1, TRIM28, MGST3, TIMM10B, PSMA4, FLT1, NKX3-1, RPS18, ERCC5, XIAP, ACHE, GMIP, GCNT3, SH3RF1, PAX8, BAP1, STX2, EMP2, SLC6A3, MPV17, PPAT, STMN1, ERLIN2, CDC42, SOHLH1, INSRR, ROBO1, ARSG, COL6A6, AREG, MST1, TAB3, POLR2L, EPHB1, CAMK2A, CEND1, ALDOC, FEN1, TRIB2, DTWD2, SLC38A9, RAC2, PPP2R5E, PSME2, ATP6V0E1, ITGAV, CCNB2, TBC1D10B, JAK3, CSTF2, LOX, NDUFA12, MAP2K7, RXFP1, GOLPH3, POLR2D, HNRNPA1, CACNG7, TNFSF12, DPP10, CD34, IRF7, RAB9B

Column: DataSheet_1.xlsx-Supplementary_file_1-Unnamed_64
Caption: R-packages limma (28) and clusterProfiler (29) respectively. The gene set libraries for GSEA ( **Supplementary File 1**)  Gene set library for GSEA  Click here for additional data file
Genes (773): TULP2, RAB7B, PEMT, CHRNG, TRIB3, BMP2, IGF1R, ERCC2, CYP17A1, ICOSLG, PLB1, TP63, NR4A3, EIF6, CAMK2B, PAF1, IRAK4, DLG1, RHO, BMP7, MICAL3, RORA, HLA-DRB3, BPNT1, CENPE, NOG, PDK2, SCN4B, PAX2, MMP15, PIM2, GRTP1, U2AF1, TSPYL5, MGLL, RIPK3, PRKACA, RFC3, MYF5, PPP1R9B, GUSB, TWIST1, GNB1, TRIM21, CDK5R2, RING1, NUP188, GOLGA5, MDM2, WDR33, GDNF, GRIN2A, MDGA1, P2RX4, SLC22A4, C1D, GAS6, RARB, ZBTB7B, RAC2, IL6, NPC2, BLOC1S1, ATG2A, HTATSF1, HMCN1, EPHA10, ECM1, MDH1, PRDX6, HERPUD1, GSPT2, TBC1D10C, NKX3-1, TMEM11, RFK, PSMB5, PPM1F, MAP3K10, GPER1, NOTCH4, DDX5, CHAT, MCTP1, SYT17, NCOA3, PPP1R8, LCE2C, NGF, INPP5B, RECK, POLR2C, GRM8, HSPA8, HOXB4, CAMK1, SUMF1, SAPCD2, VHL, GPX2, CDC42EP2, CXCL8, TUBGCP2, CDH20, RAP2A, ACAD11, SLC25A12, INSM1, PLCG2, ATXN7L3B, MMP9, GIGYF2, PSME2, FKBP1A, KLRG1, ITPR1, PTPRK, NUCKS1, CMKLR1, ARSH, EPS8L1, GNB2, COL11A2, CDK5RAP3, NR4A1, LPAR2, OPA1, ISLR, ARHGDIB, RAB43, ACOX1, CCL11, PRKCQ, FGF6, LPAR3, PRKCA, ENPP7, GAS1, GFM2, PCDHA7, GJA1, TNFRSF8, ERBIN, CD3G, RPS17, BLOC1S3, SCN4A, SLCO4A1, CD14, PLEKHM2, LIN7B, WNK3, RASGRP2, NCK1, COPS7A, PIGA, MT-CO3, CDK5RAP2, NDUFB8, MST1, CTRB1, CHAF1B, CTSV, LCMT2, DCBLD2, HVCN1, TIGAR, CCL25, BEX3, LPIN3, RAB3D, FGFBP1, CYP11B2, FGFR4, HHAT, TACR1, PSTK, GABBR1, CDKN1A, CORO1A, WWP1, TSPAN14, CCL22, CSRP3, CLEC16A, RMND5B, HTR7, SNTA1, STK11, ICMT, TPR, TRIO, LYZL2, CYP27B1, GNG11, IFNG, UBA1, POM121, NR1H4, FUCA1, SMARCD3, SLC22A6, BAG3, PDK4, PPP1R12B, DNER, LAMTOR2, UBD, STUB1, STK25, ENO3, PKN1, CCL15, LAT2, SPRY2, TPX2, LSM8, NMI, HNRNPA2B1, ZDHHC11B, TEX101, BRAT1, PTCH1, PLA2G7, PPP1R17, FGF5, IPO8, EXOC4, HRC, SKIC8, FGF10, CNTRL, POLR2K, EEF1G, TRAF6, UBE2J1, MAPK1, GRID2, GDF5, PADI4, BIRC5, RAPGEF2, FGF8, RPL4, VAMP3, GOSR2, TAOK2, MAGED1, KCNE1, RAB3A, YWHAE, MRPL36, PPP1R1A, TMED4, ANK3, TMEM65, BIRC3, LGALS3, MGST2, LCP2, NECTIN3, INPP5F, IL12B, LEPROT, VLDLR, FBXL7, RPL19, DDX21, RXFP2, KATNBL1, GREM1, HMGCS2, SRSF11, BARD1, P2RX2, AHI1, GJB5, LCE3E, FOSL1, PLA2G4B, NR0B1, RPL32, IL2, PPP3R2, HAND2, POU6F1, ATP6V1C1, ITPKC, KLC1, PSME1, RPL9, JAK2, INTS7, SAA1, MLST8, PDGFB, LFNG, POLR2A, CALCA, RPL27A, FASLG, NODAL, PTEN, RBPJ, GABRB3, TRIM25, OAZ1, MTDH, FLII, SENP3, CYP27C1, CDK2, UBA52, RASSF1, PDE2A, BAIAP2, IFNGR2, GRM5, ABCB1, RAMP2, RGS5, FMR1, PLCG1, LSM7, PRKRIP1, OSBPL1A, GHRL, RTP1, KCNJ5, SMPD2, TNFSF11, KAT5, FLOT1, BDNF, CCNB2, PLIN4, ARTN, RND2, NFKBIA, MEF2C, MAP4K2, MAP6, ALDH1A3, NME7, BCL3, PPP2R5D, LARP1, MRPL37, CD47, INHBB, PCSK1N, PRKCB, SERPINB12, MBD4, GADD45A, PDGFD, CCL24, THY1, PIP5K1A, TAB1, MAPT, THOC3, NOTCH1, WRN, ABL2, CEP63, CANX, IFIT5, ETS1, FOXL2, TAB3, USO1, PLA2G2A, ITCH, TFEB, ABL1, CAMK2D, DDX1, TMEFF2, DZIP3, APPL1, GPIHBP1, ADIG, BLM, STK36, HIF1A, ADAMTS7, SLC26A1, RPL39, PSMA8, ATM, NCBP2, EPPIN, HPSE, C7, POLD3, BNIP3, RPL30, FLT3, SIRT1, CDC34, RHOA, ESR2, PRDX3, HOXB9, LSM14A, FGF2, CCL1, NUP50, ALDH1A1, CACNG8, PWP1, CD24, JADE3, IL12A, ZNF451, MAD1L1, AKAP8L, E2F2, DDR2, PIK3AP1, PRKAR2A, ZC4H2, B3GALT1, CST3, LGALS9, GFPT2, BRIX1, F2RL1, KCNB1, CUL3, SPTBN5, ALDOA, TRPM8, GP2, CD19, ITGB2, CDCA5, HPN, DCUN1D3, PPP3R1, GRIN2B, GATA2, BRAF, NLK, GAB1, KCNU1, FFAR4, STAG2, ATP2A3, FGFR1, VAMP4, GOLGA6B, SORL1, KNG1, SHROOM4, SULF1, ZNF253, CDKN3, RANBP3, SKP1, SFTPD, CFTR, TAOK3, ACD, CUL1, CHMP2A, DCSTAMP, SEMA6D, NCEH1, NDC1, NUDT21, ATP5MG, PSMA5, ACTR3, PA2G4, RIPK1, HSPA4, GFM1, CDH26, CACNG1, CANT1, PIK3CD, GALNT5, ATG7, BTG1, NDUFA13, HLA-DPA1, GABRG1, CPLX2, IL1B, RAMP1, ZNF483, PYGL, TRIM32, CCNB1, TAF1, ROPN1B, CACNB3, CYP7A1, OR1N2, RPLP0, DLG5, EPB41L4A, ELF3, ATF4, CEMIP, RPL5, MKKS, MYOG, IFT122, OTUD7B, HYAL2, TMEM165, APCS, FGFRL1, RPS25, PLPP1, UBB, GPM6A, CTCF, NLRP14, NCK2, PIBF1, VAMP2, SLC22A7, SFN, CYP11A1, CST7, LAMTOR1, SON, PIK3R1, ATP6V1C2, GLRA1, ADRM1, DAB2IP, COL4A3, DUSP5, FCGR2B, KRT15, RAB40AL, CAMSAP3, FZD9, SCN1B, POLR2F, JUN, AGER, LDLRAD4, RAPGEF1, GPCPD1, ZC3H12A, RNF180, HEATR3, PIKFYVE, APC, NEO1, OR8D4, NPPB, SEC22B, GUCY1B1, ZEB1, MLXIPL, BAK1, WWTR1, RAD51, PRKACB, RPS28, CTBP1, CFLAR, NME1, RTN4RL1, RICTOR, USP9X, ACSM5, IFIH1, RHOBTB2, GNG12, FERMT3, KCNJ4, PHB1, CTNNB1, GLRA2, ARRB2, INS, SSTR5, ARSL, FDXR, IRS2, PPP2R5E, TAL1, POLDIP3, IGSF10, SNW1, NF1, TUBGCP3, PIN1, GEMIN6, BMP2K, MUC20, GALNT8, LCN2, CLPX, IPO5, TGFBR1, ANAPC16, PLA2G3, NIPBL, SLC41A1, HTRA2, LYN, HRAS, GOLGA2, EIF4A3, CAMK4, CD1D, PTPRE, PDGFA, MUC13, UBE2G2, POLK, IL15, GRPR, NR2F6, NPPC, MVK, HDAC9, PLN, CENPN, RNPEPL1, ATRAID, RAB11A, NDUFA6, RAVER2, POM121C, FZD7, MARK1, PKMYT1, RPL8, ARHGEF26, KIF26B, BTBD3, NEK1, ARL2, CDK4, FMOD, ATP2A2, GTSE1, PSMA3, VPS26B, KIF1B, MRPL40, HMGCR, HCFC1, VEGFA, CKS2, COL4A5, ANKRD1, MAPK3, CHD1L, CNOT12, BTK, SRC, CD79B, KIF7, FGFR2, ZBTB1, CRYBA4, CREB3, BICD1, OPLAH, MMP12, LRRC38, CETP, NCF4, VIL1, PCDH11X, SKP2, PIK3R3, CITED1, UBC, PTK2, KIF2B, CX3CL1, SLC39A10, IRF1, PLCB2, ARPC1B, ERLIN1, THBS4, OR4D10, BCL2, PSMB6, TRPM7, INPP5D, LCK, ADRA2A, SCPEP1, CPZ, RASA4, ZNF17, IL6R, DDX19A, PLCB1, PRKAG1, RAB8B, RACK1, HTR1F, CHST3, PLA2G2E, ARHGEF10, NGLY1, MAGOHB, PPP2R5A, PTPN13, COL4A2, AKR1B1, DGKQ, G6PC2, CUL5, MSL3, TLR5, SET, PTK2B, BST2, PTPRO, MPHOSPH10, NR1D1, RAB5A, RPS24, VEGFB, ATP6V1G3, EHD3, ALDH3B2, IFIT3, SLC26A2, ID2, ITGB5, ERBB4, ADIPOR1, PPARG, TRAPPC3, STYX, TPD52L1, OPN1MW, CREBZF, GATA4, EFEMP1, GATA3, TCL1A, GNG10, NUB1, CPB2, SLC26A6, CSTF1, FARSA, TP73, YTHDC1, BIRC7, ZNF490, SLC47A1, TNFSF13B, SLCO1A2, NOTCH2, ADRB2, NDUFA9, CBLB, EBP, UBXN1, INPP5K, PAIP1, CALR, RPS27L, P2RY10

Column: DataSheet_1.xlsx-Supplementary_file_1-Unnamed_65
Caption: R-packages limma (28) and clusterProfiler (29) respectively. The gene set libraries for GSEA ( **Supplementary File 1**)  Gene set library for GSEA  Click here for additional data file
Genes (757): NOP53, GRIN2A, RHOQ, TMTC3, CYP46A1, FGF6, FGF3, RSL24D1, ATF4, ARL3, SESN2, FUZ, LPAR3, FZD9, FGFR3, RAB5B, SFN, ACTR3, VARS1, PLCG2, SUMO4, RPP38, TRAPPC2L, PTCH1, EHD4, RPL35, AAAS, CYP26C1, SLC4A2, SMC6, GCNT2, OR56A5, CCR1, NPEPPS, DDX1, MUC21, KLHL12, GDE1, DDR2, ATP6V0E2, SMAD1, CD1D, EMP3, KRT28, HHEX, SRC, BST2, DAB2, ADRB3, TBK1, RPL27A, CHAD, NDUFA5, IMPA2, CD19, LIF, SIX1, TIMP3, IPO11, APOM, RORC, LYN, SERPINI1, ARHGAP5, KCNJ6, MRPL33, TACR2, EP300, GABRA3, ENG, NFIL3, RGCC, PATJ, VPS26A, ID4, GBA3, NUP155, CACNB4, ADNP2, PIK3CD, DLC1, COL18A1, VAMP2, TLR9, FSHB, APOE, STAT5A, TUBGCP3, CC2D2A, MYBPC3, CAMSAP1, ITGA3, GNGT2, RPL8, CCL21, SLC43A1, HSP90AA1, ALDH3B1, MYDGF, BAG6, RPL18, SBK1, GATA3, PIK3R1, MCM3, GBA1, CCL19, ETS1, VEGFA, OR1N1, ABCD2, BTN3A2, GLRA3, ARL6IP1, DOCK7, PSMA1, DOC2B, CEMIP, SULT2B1, VEGFB, SIRT1, GDF7, FGF9, RPS19, PSME1, CYP7A1, PPP1R10, OR2Z1, APPL1, POLD1, INPP5K, WNT16, LTF, CAPRIN1, PCDH11X, NDE1, THY1, CEMIP2, COG1, AGR2, AAMP, ZP3, PSMA2, MVK, GCC2, PRPF4, OAZ2, ELFN2, BAK1, RAB9A, BNIP3, IL5, CAMK2A, WWP2, GUCY1B1, PTK7, PEMT, PSMB6, TBC1D3B, BARD1, RPL31, ZNF138, CREBZF, TRPM4, RAB40AL, HPR, OR8D2, CUL3, SCP2D1, PRKCB, APOH, ABL1, TP53BP2, NR4A3, DUSP6, GCNT4, STAR, KYNU, KRT13, HMGA2, GALNT1, ACSBG2, HTR2C, SMC5, PIN1, CHMP5, CST11, STC2, BTBD2, DUSP22, PAX2, ZBED3, ZNF451, PSME3, MACROH2A2, RYR2, TMEM203, RPL32, CLN8, NUP58, GIPC1, IGF1R, TIGIT, MAPK7, EIF2AK4, CALD1, HSPG2, CDC42, LRRC4, MAPK3, BMPR1B, ZDHHC8, EZR, PIGR, TIPE2, AP2M1, FZD5, SLC41A1, DCUN1D4, ITGB8, SYNCRIP, TSPYL5, GSDMD, PLET1, KLF4, IFIH1, CEP72, NTM, THAP11, PDGFC, CNOT12, NKX3-1, ATM, PIP5K1C, IL1A, CALR, GPX4, CD276, ANKS4B, GOLGA6A, MAP3K14, ABCD3, RAB3B, MRPL23, POLR2G, UBB, ATG7, GPM6B, IL2RA, TTBK2, PPP1R1C, ASGR2, APOC1, MOB1B, HIF1A, TULP1, ANGPT4, ATP5MF, NRP1, TNFRSF4, TAB3, NFKB1, SLC8A1, CD14, SAMHD1, LIPE, KLF15, CD79B, TULP2, SLC2A4, IFNG, CASP1, GPR101, HOOK2, TCERG1, CYP3A5, DERL2, EMP2, COL6A1, TOPORS, NCBP1, EZH2, PIK3CB, ATP6V1H, SNW1, RNF138, NDUFC1, CREB1, GAB2, CCNB1, NDUFAB1, ACHE, NOX4, ING5, STAT3, MRPL38, CBX4, CARM1, PAXIP1, GABARAP, FADD, CD79A, PLCG1, HLA-DRB1, TNFRSF12A, RPL5, RTN4RL2, GABRB3, SLC2A1, ISLR, DCT, MT1X, ANGPTL3, CDH13, FGF18, GABRB2, NPPA, SETX, ANPEP, ADGRL1, MBD3L2, PRKCQ, GOSR1, IL4, F11R, ICAM1, RANBP2, PRKD1, CXCR4, RORA, IL26, PSMB8, DDB1, VAV1, TYRO3, GNB3, BRAF, PRKD2, NEDD4L, GATA1, SERPINC1, SLITRK6, NDEL1, PLCB4, PLA2G2F, TAF11, SLC22A1, BBS9, MT-CO2, RGS6, CD40, TRIB2, CRLF2, SP1, APOB, NDUFA10, CASP8, ATP6V1C1, SGK2, ATP2A2, PTEN, CAPRIN2, MRPL41, TNFAIP3, ALCAM, UBL4B, POM121, TRIM8, PAIP2, FCGR2B, CTTNBP2NL, G3BP1, ABL2, HLA-DMB, STK11, RPL30, STMN2, TRIOBP, GDNF, SLC6A4, FOXD1, EIF4G1, LHX1, HTT, SOX4, GALNT7, CDS2, P2RX3, TIMM23, SRP19, CLIC4, HACL1, RDX, TRIM25, CDKN1B, NFKBIA, NCKAP1, ACACA, AMHR2, PIK3R2, ADIRF, MMP14, TFDP2, MLST8, RHOB, KLC1, EIF2AK3, PI4KB, COL4A4, LIPG, BCL10, GJA1, MAPK1, PHF12, BICD2, PTP4A3, PTPRF, PRKAR2B, HRAS, MAPRE1, RTN4, GSK3B, IRF4, CLIP3, C1QTNF3, MSN, CCL7, MMACHC, EGLN2, AVPR2, SPRED1, HDAC7, GRIA3, APH1A, PAICS, TRIB1, CYCS, DBNDD2, GPR143, RPL6, NECTIN2, CASP9, APC2, ZRSR2, ZC3H12A, PSME4, NPTN, IKBKB, RBPJ, KIAA1958, SKP1, PPP3R2, RNF111, SPARC, PSMA6, ANAPC16, LCE3B, VCL, NCOA3, PCDH15, PSMC3IP, BMP2, RPA2, HBEGF, ANAPC15, CD44, CD59, LPIN2, MAPK8, KIF11, ENPP7, IFNB1, RICTOR, RACK1, CST6, NR1I2, CHST4, VDR, IL13RA2, POLR2D, ITSN1, STMN3, RPL7, RAB5A, ERBB2, CRHR2, PTGES3, GATA2, LILRB2, PCCB, PTGER2, ZDHHC21, PDGFB, LPGAT1, IL1RAPL1, LY6K, RHOBTB1, NPC2, KGD4, SEC13, GNPTG, GLRA2, CCL26, TLL2, UBQLN1, PLCB1, INHBE, NCK2, TNFRSF1A, HMGCS1, POFUT1, LDHC, SEC31A, CCL5, WNT2B, VLDLR, PTK2B, NUP54, ACTG1, ATP2B1, CSNK1E, TFF3, SYT16, ZNF385A, MC3R, CDK7, NLK, ANGPT1, BAHD1, RPS6KB2, RGS4, RING1, XYLB, CTNNB1, CCN4, NFATC4, FBXL5, KRIT1, NEDD1, ADRA2A, ANAPC10, SPZ1, IRS2, NDUFA8, MAGOHB, SPRY4, POLR2L, AVP, RPS6KB1, EIF2AK2, IGFBP1, MAP3K10, CCNE1, VEGFC, CUL1, MDM4, CEP63, MAEL, SERINC1, WAPL, DDX19B, GRM7, TPCN2, TAB2, GLUL, FOS, TCF3, PDGFD, DHRS11, PRXL2B, APOA5, SLC38A9, COMMD1, PRNP, LDLRAP1, HIP1, GRWD1, PRKACA, USP9X, MAPT, VIL1, RBMS1, FLOT2, VAMP3, NOTCH1, ACTR1A, MCM9, GPX5, SAA1, NOTCH2, CSTF3, AZIN2, SAT1, TLR6, FGF10, KLF9, SLC22A7, TTF2, LGMN, ANAPC5, HDAC6, OAS1, EPB41L1, FOXRED2, FBXL2, CACNG2, BRINP1, ANXA4, B3GALT2, SAMD4B, DLG4, NSDHL, ATG5, ALDH3B2, PDE6B, CDK5RAP3, CPLX3, POLR2A, PHB2, SDC4, PDE1B, DCSTAMP, MEN1, MESP1, FASLG, KCNK3, UPF1, SPTBN1, FGFR2, SKIC8, TRIM71, CDH18, SERPINH1, RAVER1, OR56A4, KCNC1, UBC, MED25, SERPINB13, CAP1, LCE2D, GEMIN7, ADGRB1, MALT1, ICA1, GRB2, ATF5, PRPF18, SMURF1, RPS6KA6, IL1B, GCNT1, ABHD12, HLA-DQB2, PGM5, BLTP1, UBA52, NR4A1, ADIPOQ, CCL23, ACP3, EIF4A3, BAZ2A, CEND1, TLR4, CEACAM1, LPCAT1, PPP2R2D, MMADHC, ALDH3A1, CCDC8, ITPKB, ANKRD53, LYZL4, C2, TGFBR2, OPA1, BIRC2, LRPAP1, FGF19, HLA-DPA1, ANP32B, RXFP3, NUP50, CPLX1, CTBP2, AKT1, IQGAP1, ALDOA, PKN3, RAPGEF2, JPH3, SOX18, HPN, DBF4, GATA6, KCNK1, SCP2, RAB5C, MAP2K7, ADAM17, PCSK6, FGF7, POLD2, RAPGEF1, CDCA8, PLS3, TAB1, BLOC1S3, BRAP, GPI, TNFRSF9, KIF26A, IL12B, GNG10, ERCC2, SAPCD2, CRLF1, PRKACB, CTCF, MAZ, CD274, MUS81, TTYH3, CYP17A1, PPP2R5D, PSMD10, C8G, MERTK, LAMTOR5, CDKN1C, SLC24A2, H3C1, PNMT, SIRT2, IL12A, IFIT2, BCL2L1, DRD3, TPR, FAM162A, RAPGEF3, PID1, AIM2, PSMB7, RARA, IL10, NCF4, FFAR2, RET, ASH2L, TST, JUNB, RPS21, NDUFB7, FLT4, CAMKK2

Column: DataSheet_1.xlsx-Supplementary_file_1-Unnamed_66
Caption: R-packages limma (28) and clusterProfiler (29) respectively. The gene set libraries for GSEA ( **Supplementary File 1**)  Gene set library for GSEA  Click here for additional data file
Genes (745): SETD2, PPP2R2B, ATP2A2, SPRY3, GLRA3, ITGA6, SLC45A3, NUP62, ERCC2, BCL6, TBC1D3C, SENP1, PTPN13, SGK3, SAMD4A, DCUN1D5, PRPF40A, AIM2, RRM2B, DDR1, PLIN2, STC1, RAB3A, SOX9, PLA2G2D, NEK10, PRKACB, PSMF1, GNB5, PSME2, APOA4, APOO, HECW2, BLK, NLRP12, LILRB1, PLPP3, P2RX2, MAVS, MYLK3, C3, IKBKB, PLA2G10, MGARP, NCK1, SLC22A6, RGS3, COX8C, SLC6A5, GABRB1, UBC, FAM53B, ZNF385A, ITGB1, NCBP1, JUNB, PDK1, PAFAH1B3, FOXE3, ANKRA2, ERBB3, WNT8B, NDC1, NPLOC4, UBA52, RHOD, LEFTY2, LCP2, ZNF37A, TLL1, PIN1, ACAA1, GSK3A, NR1H3, CENPA, PSMA8, TFDP3, MYLK, SNIP1, TRIM21, SOX17, EIF2AK4, BCLAF1, PSCA, PRICKLE1, SMC5, DLX1, NOL11, WWP1, INS-IGF2, PRKACA, AEBP1, ATP6V1B1, CCL14, INPP5K, GSPT1, JADE1, BMP4, PLCG2, EPS8L2, CACUL1, HCLS1, MIP, DUS2, HTR1D, CDH22, PRKCZ, GATA4, PSMB3, AGER, MYD88, NPTN, DDX19A, ATF4, DUSP19, PIWIL2, RNF217, REXO1, RAPGEF4, TAB2, PAXIP1, RPS16, CYP4V2, NR4A1, TUBB, STK26, JUP, PRKD2, SMAD7, NUP50, GBA1, BST1, CAMK1, HIF1A, MED24, LITAF, GLIPR2, PPP2R2C, ANO1, SFTPA1, ACSM6, FZD9, BRCC3, FOLR2, ARHGAP1, CCL19, OR13F1, POFUT3, LSM7, RBSN, DLG1, MAPK9, PDK4, TBC1D3B, CENPX, MAP1B, CXCL8, NCOA3, MVP, MALSU1, KCNC2, GOLGA2, PEX6, ITGB1BP1, BAG5, PDGFB, FBXO7, SYT15, NBPF3, LTV1, SETX, ATM, WNT2B, LCN2, SCN2A, PRKAR2A, CSRP3, SLC43A2, ALKBH3, CD27, OR10Z1, PSMA7, PSME1, MMP26, KLRC1, PIP5K1A, EIF2S1, LDHA, GPR18, MAN2B1, IL1A, IL6, ZC3H12A, UBE2J2, NPPA, LEMD1, TLR3, CD14, ALDH3B1, STMN3, FGFRL1, SEC31A, DRD4, GP9, RTP2, PSMA1, COX11, C1QTNF4, GDF7, GADD45G, TFF1, OTUD7A, TAB3, PSME3, TTYH1, UBA3, CYP4A11, GDF1, DUSP6, CDCA8, CORO1A, COXFA4, CSNK1A1, SUV39H1, ARL6IP5, IQGAP2, ARHGEF2, CBFB, SLC6A3, ATP6V1G1, IL4, ABCD4, A2M, SNRNP70, RPL37, TMSB4X, PDK2, GALNT6, CYRIB, IL12A, PTPRC, RANBP3L, IL6R, BIRC3, NBN, RNF135, RPS14, CRLF3, ATP6V0A2, WDR1, DDT, JPH4, SLC26A1, CEP290, PDGFA, KCNJ12, CSF1R, SESN2, PTEN, ATP2A1, ACTR1A, PLPP1, SNX9, CAPRIN2, PAX6, CNOT6L, SYVN1, EEF1E1, APOE, PLCB3, IRS1, ATP6V1A, CDKN1A, TOR1AIP1, TXK, CD24, GATA1, DCTN2, ABR, NR2F6, MAP3K10, GNB2, KCNMA1, PTCH1, EIF4G1, BBOX1, MRPL19, SLC2A2, IFNG, RET, TNFRSF1A, ZNF22, CALR, IRF3, GJA5, TM7SF2, CCN5, THBS1, ACTG1, ELFN1, EIF2AK3, HIGD1A, ADSS2, GABBR2, LYPD2, THBS4, USH1G, TBC1D10A, PKN2, ARHGEF28, IL11, NFKBIB, CPLX2, APOD, HPN, IL1B, RANBP10, PDE1A, ADH7, NEK4, AGPAT1, GEMIN8, TRPC6, CD79A, SIRT2, ARSL, FZD6, BBS7, UBQLN1, MAP4K3, CCL11, ARHGEF5, MIS12, MGAT2, NFAM1, APOBEC1, RICTOR, TRIM26, NUP58, XPA, SLA2, LIN7A, PRPF3, ANXA2, RHAG, MARK2, CLN3, GAS6, PIK3CB, G3BP2, CDKN2C, PTGER3, NRCAM, GRIN2B, RHOBTB3, STK11, USP9Y, EVI2B, GNG10, ABCA8, DRD1, GPRC5B, CDC7, SCN4A, TRIB1, GNGT1, MRPS27, U2AF2, MIXL1, IGF2, IER2, DMAC2, IFIT1, RPS6KB1, PTK6, BIN1, TCP11, SPI1, CCL2, ATP6V1H, RPL7A, CDKN1B, ZNF480, APAF1, LRRFIP1, ADORA2A, USP15, LRPAP1, FGF7, TIMM22, CCL15, DZIP3, NOP53, SLC2A1, IL34, DDHD1, EP300, INTS6, BCL10, RNPS1, ITGB3, JUN, PPP3CB, CYP11A1, IL7R, PXN, C9, MUC15, ATG5, NRG1, CD44, CDH19, IGBP1, RBPJ, GABRB2, RPS24, CDK5RAP3, MIA3, BMP8B, MED30, SYN2, MAP3K19, NKX3-1, DBF4, TNRC18, CFI, SULT1A1, IL12B, TNFRSF6B, NUCKS1, CITED2, WFDC2, INHBE, KLKB1, PAX8, GRIN2A, CSTB, IL15, OAZ3, CCL5, CARD14, GOLGA6D, ANAPC16, RECQL5, PSMB8, FCER2, RNF152, PABPC1L, VAV2, DUSP7, GJA1, DAB2IP, GCNT2, CDKL2, MTCL1, VAMP3, ITGAV, ERCC6L2, POLR2E, INS, NFIB, RAC2, GDI1, FBXO22, RARA, TAOK2, PRKCA, CTSG, IL20RB, HSP90AA1, DCPS, LTBR, MLST8, RORB, CACNG3, RIPK2, NCOA2, DDIT4, HOOK1, MTCH1, ARL6IP1, SIN3A, EDNRA, HYAL2, FLT3, MUS81, IRS4, KIF2A, RPAIN, HCFC1, IFNB1, LCE3C, CD33, LMAN1, AKR1B1, MST1, PELI2, KCNJ9, APOH, PSAP, PHKG2, RAD51AP1, USE1, HK1, TGFBR3, ALB, MACF1, MED17, PRKD1, STAT5A, GRB2, GOSR2, TGFB1I1, BRAF, IRAK1, TRAK1, TRPM5, VEGFA, GSK3B, CYP3A7, DZIP1, CDK5RAP1, KAT2B, CEP192, PAX3, TAF12, TRIM5, SPRR1A, MYO1F, MDM2, ARHGDIB, LMNTD1, RPLP2, SIRT1, CDK2, TNFSF12, ACER1, FN3KRP, THOC6, ACE, POLR2B, VEGFD, CDK5R1, HSPH1, MRPL34, WNK1, FDXR, RYR3, EXOC1, CD79B, GALR2, RAVER2, ZFP57, RPS20, INPP5E, PLA2G5, PIGL, PSMA3, G6PC2, DVL1, AXIN1, BANP, IL18R1, KCNK4, STUB1, PALS1, WNT9B, ANAPC10, FGF17, PTPN14, MMP9, POLI, SDC1, MET, PRKAG1, CEP57, AGR2, TNFSF11, PABPC4, KIFAP3, GABRA2, GRIA1, ACTR2, TLR2, UQCRH, PMAIP1, CCDC112, CCL20, FLOT1, RAD51C, PPP3R1, CYP2S1, PGLYRP2, ERCC3, UPK1B, PTPRF, CYP11B1, EIF6, KCNB2, CDS1, PRKDC, RIPK3, CTSS, TET3, TRAF7, USP36, SERTAD1, CTBP1, NCOA6, CD19, PARD3, CCL3L1, ATF7, RPL3, ANXA5, CREB1, SGK1, GAPDH, CXCL9, PIKFYVE, ATP6V0A1, FGFR1, DOC2A, CCNB1, WNT9A, STRN, PRKCQ, SLU7, BRINP3, TMEM108, RGN, WARS1, RAMP2, LIPC, LAMTOR4, COL4A6, HDAC2, ING3, ADGRG1, TAF6L, BRMS1, RPL6, PPP3CA, VPS4B, OR8D1, CLOCK, SMPDL3B, SKP2, MSLN, PPP1R12C, TGM2, MT-CO1, EXOC7, SHANK1, IFT54, HHEX, ANAPC13, NRN1L, SERPINC1, GGT1, RORA, BST2, XIAP, UBB, RPL32, PPP1R9A, PLA2G7, NFATC3, CBL, PTK2B, IL2RB, CSNK2B, RXFP4, NME3, PLCB2, ZBTB1, MUC21, POLR2H, RHOF, MAPK7, CREBBP, NDUFA11, BMF, MOCS3, PLA2G3, BIRC6, RORC, HRAS, FGFR2, CD3E, ARRB1, TLR4, NPM1, PCCA, SH3RF1, LPIN3, LYZL6, HYAL3, ZMPSTE24, CYLD, SLC22A3, SIRT3, H2BC12, OR6A2, EARS2, LYN, PKMYT1, VAMP4, LGALS9, FES, RFFL, ANK1, AGO4, IFI30, UGT1A5, QSOX1, CNMD, TBC1D5, NDP, RPL8, ARHGEF1, TLE5, RXFP3, NLK, NUP54, GRWD1, PSME4, MRPL35, ANAPC11, HSP90AB1, ELOB, WHR1, TESC, COP1, KCNQ1, FFAR3, RHOBTB2, MEN1, CSTF2T, CD28, GRTP1, CHMP7, RPA3, ASGR1, PID1

Column: DataSheet_1.xlsx-Supplementary_file_1-Unnamed_67
Caption: R-packages limma (28) and clusterProfiler (29) respectively. The gene set libraries for GSEA ( **Supplementary File 1**)  Gene set library for GSEA  Click here for additional data file
Genes (724): POLR2D, ENPP6, SUMO3, YWHAB, ZBTB7B, MOCS2, TAB2, ACTG1, TRIB3, SHROOM1, PKN2, DUSP8, EIF4G1, LYPD8, PLP1, MMS19, EMP2, RIPK1, ZBED3, NFKBIA, GABRE, PTPN18, SCAP, CFHR2, PIK3CA, RND1, PINX1, PECR, GSK3B, GYPA, CUL4A, SMPD1, HMOX1, SH3RF2, SKP2, CD40, IL6R, GRM2, SLC22A23, WAS, ASNS, RAP2B, EXOC1, TRAPPC4, IL4R, ZMAT3, CPT2, BLOC1S4, DNMT3L, RPS6KB1, ABL1, HAGH, SOX5, RAB3B, ZNF135, TNFRSF11A, PIP5K1B, NCAM1, SNRNP200, SYN1, CST5, LYL1, NCK2, FAM89B, PRKCA, FLCN, COL3A1, PTPRC, GRIN2A, BARD1, GADD45GIP1, SHOX2, CAMK2D, MED16, BLTP1, RXFP4, IRS1, DIXDC1, TOP2A, EP300, MAP2, RANBP3L, RPS16, CSNK1A1, RDH8, RPL36, BTN3A1, IGFBP6, F2RL1, JUN, TRPM2, LCE3A, CYP11A1, GOLGA6C, SOSTDC1, PRKD1, TLR4, FUT3, SYDE2, CDKN2C, ING4, MMP11, DCUN1D2, FASN, CSNK2B, IFI27L2, ESR1, LIN7C, WDR5B, HHEX, GNB5, RPL34, CENPF, UBC, PPP3R1, CCL25, OR5T1, EDA2R, INPP5K, RGS4, ATP2A3, SERP1, TIMM21, FFAR3, PADI4, CCL5, JAK1, IFNG, ABCA9, PCBP2, ELP1, RAPGEF3, CTSS, CD19, FOLR1, ECT2, ELK1, TUBB, NRG1, FGF8, TUBGCP2, OR7A17, PCSK5, ATF4, CITED1, FGFR4, HAMP, FGF7, ATP6V0A1, SMC4, TCF21, GAS6, RPGR, DUSP9, KCNN2, HSPA9, MARK2, RAMP1, MLST8, SIRT6, ANK2, LIPE, CC2D2A, SPRY2, LGMN, BRAF, RPL5, MUC16, AGPAT2, NLN, APTX, BRIP1, BLOC1S5, TLR6, ANXA2, MMP13, SINHCAF, SLC24A5, FURIN, KCNIP3, PDE6B, INHA, MYDGF, HTR1E, DRD5, DAP, LPAR4, TPCN1, CHAT, DMD, PRKD2, BAP1, H2BC11, ELFN2, CD274, KCNK3, RPL4, NEUROG1, ATP6V1B1, EPHB2, APC2, OR9G4, SLC4A2, CHRDL1, TYK2, TCF7, SKIC2, FLT4, NLRP13, MSTN, ZFPM1, CDC40, POLR2C, GRIN2B, AXIN1, AASDH, PGLYRP1, TTN, NOS2, ANAPC11, GRB2, NDUFA3, GPI, AGO2, PDGFB, SLBP, MTRR, ZMAT5, LCE2A, MCRS1, PLA2G2A, MRPL42, ERBB4, PDGFA, VCP, ITGB6, SIRT2, DDT, PSCA, GLP1R, CCR7, COL4A2, RAC1, FLT1, CTBP1, CREB1, XDH, HVCN1, CSF1R, SLC6A2, C3, FGF10, EEF1E1, RPS20, MYOCD, H2BW2, GNG13, CDH23, LRRC4B, EDF1, GSTP1, RAD17, TXNRD1, PRPF40B, PLB1, SIRT1, PRKDC, PSME3, GUCY1B1, CIAO1, SIAH1, SETX, ARHGAP23, MCU, PCTP, GALNT5, BST1, TFF1, POM121L12, SEL1L2, STING1, RECQL4, BNIP3, CR2, SEMA6A, GDF6, ZDHHC24, EIF4G3, BCL6, TRIM21, SACK1H, CACNG7, DLG2, PTPRD, LCP2, MAPK9, NR4A2, EPRS1, POLR2I, SMPD2, NGF, GNG11, FIP1L1, GYPB, USP16, HEY1, SPRR1B, CHMP2A, GABBR2, PEX1, AAAS, FGF16, ZC3H12A, KDELR3, NFATC2, ARPC4, PRKACB, GPNMB, BIRC2, TNFSF11, ENG, SLC26A9, FBXO4, RAVER1, TRAF4, NOX1, MLXIPL, HCFC2, CD3D, KCNC3, CCDC167, TTYH3, TET2, MAPK3, EPB41L2, ITGA1, STK11, PTPRZ1, SFI1, IL1B, RIF1, ACAA2, VARS2, LGALS9, PPEF2, NEDD4, JAK3, GSTM3, ACTR2, IL17RB, PXK, ABTB2, THY1, TTF2, USP37, LMAN1, HEATR5A, GPAT2, HK3, IL21, CDC42BPB, TBK1, WDR1, RMP64, CTRL, SPHK1, IQGAP3, STMN4, BAG6, CCL19, WDR46, PDE2A, CEP63, PIEZO1, OFD1, BID, CEP76, LGALS3, PTEN, CHPT1, CD79A, PLA2G5, IDI1, SFPQ, DYNLL1, TRIM36, POLR2F, EPM2AIP1, ENY2, TNFRSF1A, TSPAN1, CFD, MCC, SSR3, ARSF, FYN, TTK, SOX9, MRPL12, NFATC4, SERPINB11, EZH2, RARA, AMPD1, RAB33B, RAP1A, ILDR1, BCL10, RAPGEF4, IL12A, MYOM1, TPX2, ATP5PB, ZNF34, CEACAM7, H3C2, SCARF1, INTS5, IRS2, PPARG, LAT, GSTT2, TSG101, PIK3CD, HOXD3, CLSPN, SYK, PPARD, GTF2H1, GDF3, SUMO2, HRG, SNX13, TRIM5, NCOA6, OR56A4, DYNC1H1, SLC38A3, AURKAIP1, AKT2, DDR1, ADAMTS12, NUP133, GABARAP, SIGIRR, SRR, TNFSF10, JAK2, C2, B3GALT1, PI4KA, TRAF6, ANAPC15, KAT7, DECR1, DRD3, TWIST1, HSPBP1, MDM2, NFKBIZ, PSMB4, TGFB1I1, KL, HACD2, MAP4K3, CDC7, CTNNB1, MRPL36, DHX58, VCL, TXNDC2, PGM1, SOX2, TIMP1, CRIPTO, WDR35, PNPT1, LTV1, NR4A1, RPS15, ANP32B, PSMB3, TRIM32, PLEK, TBC1D3C, NUCLEOLIN, CAMK2B, ANKZF1, AREG, POM121, NUP50, CDK5RAP3, PPP2R5A, KCNJ14, UBA52, NR2E1, GIT1, SIRT7, DYNC1I2, PSMB5, SDC2, HDAC9, HSPD1, PSME2, STAB1, GPAT3, ZNF253, PKHD1, ATP13A2, CSTA, DLGAP5, TRIAP1, GABRB1, LYPD3, IL13, CAMK2A, NR1H2, PSMA1, CSRP3, RBSN, BCL2L1, PABPC1, SHH, RPTOR, NKX3-2, XPC, LAMB1, PSMA8, PRPF4, PTGFR, HSPH1, PLCB3, GNB4, XIAP, RPL41, TNNI3, PRKACA, ARL6, PKD2, PDGFD, TULP1, APOE, FBN1, CNEP1R1, HLA-DPA1, WNT8A, MRPS34, PANX2, PTGER4, TOX4, PDE1C, BMP4, BTG1, MTOR, RAPGEF1, C5AR1, PCDHA7, CPLX4, PPT1, CORO1A, DNAJC7, TAF7, OR7A5, CYC1, GATA3, BMP10, RIPK3, LEFTY1, ANXA3, PAFAH1B2, IKBKG, FLOT1, FBXO21, RAPGEF2, PIK3R1, POM121L2, ICE1, LYN, INPP5F, TNNT2, USP10, BRAP, BDKRB2, SLC4A1, TFDP1, DCUN1D4, NPPB, TMPRSS6, RRAS, GRAP, DDX19B, CCL22, PSMB7, TLR3, NDUFB6, COL4A5, NCKAP1L, FLI1, SUFU, VAV3, NEDD4L, HSP90AA1, AP2M1, POU6F2, PRF1, ODAM, NUCKS1, ITGA5, NQO2, VCAN, PSMF1, NUP54, MCM4, MMP12, RAD9A, RASGRP2, TMEM14A, VEGFC, PLCG2, CD27, CDC6, REST, CALCR, IFT54, SENP1, PSME1, SOX4, PDE6A, CYB5R1, DRD2, TK1, EPS8L3, SYT14, RAB22A, IRF1, ZFYVE27, SPHK2, KAT5, KRT16, LDHC, DLX2, PLS1, VEGFB, IL17F, MAPK8, RASGRP1, ANO9, CCR4, SAE1, TTBK2, ATP6V1C2, HTR2A, ADH4, ICAM3, ARHGEF2, LHPP, DNPH1, DDB1, SCGB3A1, CALR, U2AF1, GPRC5C, FN1, SRC, CTSZ, BUD13, SETD6, PSME4, EIF6, MYOG, CCR5, UCHL3, MRAS, HPN, KRIT1, CDK6, NDUFA7, TAF9, DLAT, IL23R, NFATC1, MIS12, FOXRED1, LRPAP1, FBXL8, KIF11, EDC3, REXO2, SLC26A2, LGI1, FFAR1, NETO1, ACTR1B, IL18BP, AZIN1, ACSBG1, CD14, PSMB8, ASPH, DVL1, CCR1, BTBD1, INS, RPL31, MYO18A, NIPBL, SLC30A10, FBP1, RPS23, RPL35, KCNJ6, SCAMP5, EPB41L4B, FLOT2, ATP6V1B2, POLG2, GABRG3, SPTA1, ATG4D, CEACAM1, UBB, SGK1, PRKCQ, SMAD7
